Paper: PMC7131892 (part 14 of 222)
Gene lists read by software from the paper's tables and supplementary files (Rummagene). Names were converted to human gene symbols, whatever the organism studied; row order is not kept.

Column: NIHMS1554664-supplement-Sup_DataSet_5.xlsx-GO_ASD-Unnamed_305
Caption: top of the list by performing an incremental enrichment analysis (Methods, see Supplementary Data 4–**5**)  Supplementary Data 5 Gene ontologies of brain disorder risk genes based on cMAGMA
Genes (12): CARNMT1, CYP17A1, HTT, KCNE3, PDLIM5, PROK1, PTTG1, SPTBN2, SUN3, TPM1, TXNDC8, ZHX1

Column: NIHMS1554664-supplement-Sup_DataSet_5.xlsx-GO_ASD-Unnamed_306
Caption: top of the list by performing an incremental enrichment analysis (Methods, see Supplementary Data 4–**5**)  Supplementary Data 5 Gene ontologies of brain disorder risk genes based on cMAGMA
Genes (12): BBS4, CIDEA, FABP9, GTF2A1, NUF2, PGAM2, RGS10, RPL30, S100A11, SH3PXD2B, STMN3, SUN1

Column: NIHMS1554664-supplement-Sup_DataSet_5.xlsx-GO_ASD-Unnamed_307
Caption: top of the list by performing an incremental enrichment analysis (Methods, see Supplementary Data 4–**5**)  Supplementary Data 5 Gene ontologies of brain disorder risk genes based on cMAGMA
Genes (12): BOK, CIP2A, COX6C, DRD2, HMCN1, HRAS, MICU2, MYO5A, NKD1, SOX17, SUPV3L1, TSSK2

Column: NIHMS1554664-supplement-Sup_DataSet_5.xlsx-GO_ASD-Unnamed_308
Caption: top of the list by performing an incremental enrichment analysis (Methods, see Supplementary Data 4–**5**)  Supplementary Data 5 Gene ontologies of brain disorder risk genes based on cMAGMA
Genes (12): COPS3, DEFB1, DEFB114, ENSA, FEZ1, HKDC1, ITGA2, MYH6, PPM1E, SLC25A32, TAF3, TSSK1B

Column: NIHMS1554664-supplement-Sup_DataSet_5.xlsx-GO_ASD-Unnamed_309
Caption: top of the list by performing an incremental enrichment analysis (Methods, see Supplementary Data 4–**5**)  Supplementary Data 5 Gene ontologies of brain disorder risk genes based on cMAGMA
Genes (12): CDK5R1, EDIL3, GATA6, GPAA1, GPR35, HK1, KLHL1, POGZ, SLC4A2, SOHLH1, TMEM65, WEE2

Column: NIHMS1554664-supplement-Sup_DataSet_5.xlsx-GO_ASD-Unnamed_310
Caption: top of the list by performing an incremental enrichment analysis (Methods, see Supplementary Data 4–**5**)  Supplementary Data 5 Gene ontologies of brain disorder risk genes based on cMAGMA
Genes (12): ANG, EIF4A3, ESM1, GPM6A, GRB2, JTB, LETM2, METTL3, MYO1C, PTPN11, SPMIP6, TATDN2

Column: NIHMS1554664-supplement-Sup_DataSet_5.xlsx-GO_ASD-Unnamed_311
Caption: top of the list by performing an incremental enrichment analysis (Methods, see Supplementary Data 4–**5**)  Supplementary Data 5 Gene ontologies of brain disorder risk genes based on cMAGMA
Genes (12): ABTB2, CAPZA3, CATSPERZ, KIF13B, NDUFB6, PRKACG, SDE2, SMAD4, SMG1, SSC5D, VTI1A, YWHAZ

Column: NIHMS1554664-supplement-Sup_DataSet_5.xlsx-GO_ASD-Unnamed_312
Caption: top of the list by performing an incremental enrichment analysis (Methods, see Supplementary Data 4–**5**)  Supplementary Data 5 Gene ontologies of brain disorder risk genes based on cMAGMA
Genes (12): ARF1, DNM3, GABRA2, GEN1, HNRNPK, JAM3, OAZ2, SLC39A3, STOML2, STRBP, XDH, ZGLP1

Column: NIHMS1554664-supplement-Sup_DataSet_5.xlsx-GO_ASD-Unnamed_313
Caption: top of the list by performing an incremental enrichment analysis (Methods, see Supplementary Data 4–**5**)  Supplementary Data 5 Gene ontologies of brain disorder risk genes based on cMAGMA
Genes (12): AKT1, ARL8A, ASTN1, CNOT11, FANCG, JAM3, KCNE1, MICU2, MYADM, NOLC1, OPA1, RPL10L

Column: NIHMS1554664-supplement-Sup_DataSet_5.xlsx-GO_ASD-Unnamed_314
Caption: top of the list by performing an incremental enrichment analysis (Methods, see Supplementary Data 4–**5**)  Supplementary Data 5 Gene ontologies of brain disorder risk genes based on cMAGMA
Genes (12): ATP5F1C, CDA, EPHA2, FBN1, HCLS1, PRC1, RHOB, RIT2, SLC26A6, SMAD3, SOHLH1, YOD1

Column: NIHMS1554664-supplement-Sup_DataSet_5.xlsx-GO_ASD-Unnamed_315
Caption: top of the list by performing an incremental enrichment analysis (Methods, see Supplementary Data 4–**5**)  Supplementary Data 5 Gene ontologies of brain disorder risk genes based on cMAGMA
Genes (12): ANKRD53, BTBD18, GHITM, GRIA4, IFT54, IGF2BP1, ILK, METTL3, OR2A4, OR56A1, PLK4, UGT1A6

Column: NIHMS1554664-supplement-Sup_DataSet_5.xlsx-GO_ASD-Unnamed_316
Caption: top of the list by performing an incremental enrichment analysis (Methods, see Supplementary Data 4–**5**)  Supplementary Data 5 Gene ontologies of brain disorder risk genes based on cMAGMA
Genes (12): ADPGK, CD3D, CEP57, DCTN1, ETV5, MAP6D1, PMPCA, PTPRK, RALB, UTS2R, WDTC1, YWHAB

Column: NIHMS1554664-supplement-Sup_DataSet_5.xlsx-GO_ASD-Unnamed_317
Caption: top of the list by performing an incremental enrichment analysis (Methods, see Supplementary Data 4–**5**)  Supplementary Data 5 Gene ontologies of brain disorder risk genes based on cMAGMA
Genes (11): BCL10, BTG2, GOLGA2, JAM3, MZT1, NDUFB8, NPM1, NRSN1, OR5T1, PKP4, TPM4

Column: NIHMS1554664-supplement-Sup_DataSet_5.xlsx-GO_ASD-Unnamed_318
Caption: top of the list by performing an incremental enrichment analysis (Methods, see Supplementary Data 4–**5**)  Supplementary Data 5 Gene ontologies of brain disorder risk genes based on cMAGMA
Genes (12): AXL, CCN1, CEP97, COX11, DIS3L2, DND1, HK2, IGF2, MAP10, NEUROG1, SLC25A27, SPATA19

Column: NIHMS1554664-supplement-Sup_DataSet_5.xlsx-GO_ASD-Unnamed_319
Caption: top of the list by performing an incremental enrichment analysis (Methods, see Supplementary Data 4–**5**)  Supplementary Data 5 Gene ontologies of brain disorder risk genes based on cMAGMA
Genes (12): CCNA2, CSF1R, DPCD, EEF2, EML6, IDH2, KRT1, LDHD, PRKACB, SPESP1, THY1, UROC1

Column: NIHMS1554664-supplement-Sup_DataSet_5.xlsx-GO_ASD-Unnamed_320
Caption: top of the list by performing an incremental enrichment analysis (Methods, see Supplementary Data 4–**5**)  Supplementary Data 5 Gene ontologies of brain disorder risk genes based on cMAGMA
Genes (12): CAV3, CLPX, CTNNB1, GLOD4, KIF4B, LMO4, MEI4, NRGN, PDE9A, SFRP2, SKA2, TBATA

Column: NIHMS1554664-supplement-Sup_DataSet_5.xlsx-GO_ASD-Unnamed_321
Caption: top of the list by performing an incremental enrichment analysis (Methods, see Supplementary Data 4–**5**)  Supplementary Data 5 Gene ontologies of brain disorder risk genes based on cMAGMA
Genes (12): ABAT, EVPL, FMN1, FTCD, GPR161, KMT2B, NEB, NEMP1, PAFAH1B2, PDGFC, SGPL1, UCHL1

Column: NIHMS1554664-supplement-Sup_DataSet_5.xlsx-GO_ASD-Unnamed_322
Caption: top of the list by performing an incremental enrichment analysis (Methods, see Supplementary Data 4–**5**)  Supplementary Data 5 Gene ontologies of brain disorder risk genes based on cMAGMA
Genes (11): ARNT, CATSPER2, CTNNB1, CXADR, DEDD2, GAS6, H3-4, KIRREL1, LYN, MRPL16, RASA1

Column: NIHMS1554664-supplement-Sup_DataSet_5.xlsx-GO_ASD-Unnamed_323
Caption: top of the list by performing an incremental enrichment analysis (Methods, see Supplementary Data 4–**5**)  Supplementary Data 5 Gene ontologies of brain disorder risk genes based on cMAGMA
Genes (11): BDKRB2, BOD1, COXFA4L3, CYP3A4, EFNA5, HORMAD1, MEI1, MYH4, OR56A4, PI4K2A, VASN

Column: NIHMS1554664-supplement-Sup_DataSet_5.xlsx-GO_ASD-Unnamed_324
Caption: top of the list by performing an incremental enrichment analysis (Methods, see Supplementary Data 4–**5**)  Supplementary Data 5 Gene ontologies of brain disorder risk genes based on cMAGMA
Genes (11): BMP8A, CIB1, DYNLT1, GRIA1, HK3, MYO15B, SCGB1D1, SEPTIN2, SMAD3, SUN5, VASH2

Column: NIHMS1554664-supplement-Sup_DataSet_5.xlsx-GO_ASD-Unnamed_325
Caption: top of the list by performing an incremental enrichment analysis (Methods, see Supplementary Data 4–**5**)  Supplementary Data 5 Gene ontologies of brain disorder risk genes based on cMAGMA
Genes (10): ADRA2C, ATXN2L, CDCA5, IL12A, KIF5A, PRKN, SLC39A1, TBC1D21, TERB2, TNFSF13

Column: NIHMS1554664-supplement-Sup_DataSet_5.xlsx-GO_ASD-Unnamed_326
Caption: top of the list by performing an incremental enrichment analysis (Methods, see Supplementary Data 4–**5**)  Supplementary Data 5 Gene ontologies of brain disorder risk genes based on cMAGMA
Genes (10): COL3A1, DUSP18, GNAQ, GPX4, NF2, PRKD1, RPL26, SOX14, STRA8, WNT9A

Column: NIHMS1554664-supplement-Sup_DataSet_5.xlsx-GO_ASD-Unnamed_327
Caption: top of the list by performing an incremental enrichment analysis (Methods, see Supplementary Data 4–**5**)  Supplementary Data 5 Gene ontologies of brain disorder risk genes based on cMAGMA
Genes (10): ADAM9, ANO9, ARAP1, CCT8, ETNK2, KLHL26, NCAPG2, P2RY1, PHB1, RPL29

Column: NIHMS1554664-supplement-Sup_DataSet_5.xlsx-GO_ASD-Unnamed_328
Caption: top of the list by performing an incremental enrichment analysis (Methods, see Supplementary Data 4–**5**)  Supplementary Data 5 Gene ontologies of brain disorder risk genes based on cMAGMA
Genes (10): AXL, BIN3, ITGAM, MAGOH, MAPT, NPNT, OSR1, PRKN, SUN5, TIAM1

Column: NIHMS1554664-supplement-Sup_DataSet_5.xlsx-GO_ASD-Unnamed_329
Caption: top of the list by performing an incremental enrichment analysis (Methods, see Supplementary Data 4–**5**)  Supplementary Data 5 Gene ontologies of brain disorder risk genes based on cMAGMA
Genes (10): C15orf62, CHMP7, COQ4, GDF7, IRS2, PAFAH1B2, PRKAA2, SST, STXBP6, TAS1R3

Column: NIHMS1554664-supplement-Sup_DataSet_5.xlsx-GO_ASD-Unnamed_330
Caption: top of the list by performing an incremental enrichment analysis (Methods, see Supplementary Data 4–**5**)  Supplementary Data 5 Gene ontologies of brain disorder risk genes based on cMAGMA
Genes (10): ADRA1B, CD300LF, COL4A3, COQ7, DLX1, EVL, NRG1, PM20D1, SEPTIN2, TACC1

Column: NIHMS1554664-supplement-Sup_DataSet_5.xlsx-GO_ASD-Unnamed_331
Caption: top of the list by performing an incremental enrichment analysis (Methods, see Supplementary Data 4–**5**)  Supplementary Data 5 Gene ontologies of brain disorder risk genes based on cMAGMA
Genes (10): ATP5MG, FFAR4, FOS, HAAO, LRP8, PCBP1, PFN3, TERF1, TXNDC2, UBR3

Column: NIHMS1554664-supplement-Sup_DataSet_5.xlsx-GO_ASD-Unnamed_332
Caption: top of the list by performing an incremental enrichment analysis (Methods, see Supplementary Data 4–**5**)  Supplementary Data 5 Gene ontologies of brain disorder risk genes based on cMAGMA
Genes (10): FASN, HAUS6, HTR5A, ING2, MAPKAPK2, NDUFV1, RALGAPB, RGPD4, SFRP2, TRDN

Column: NIHMS1554664-supplement-Sup_DataSet_5.xlsx-GO_ASD-Unnamed_333
Caption: top of the list by performing an incremental enrichment analysis (Methods, see Supplementary Data 4–**5**)  Supplementary Data 5 Gene ontologies of brain disorder risk genes based on cMAGMA
Genes (10): ADAM29, CDKN2A, DGKI, GMFB, INSIG1, MRPL58, NEUROD2, NLGN1, RPL7L1, RPL9

Column: NIHMS1554664-supplement-Sup_DataSet_5.xlsx-GO_ASD-Unnamed_334
Caption: top of the list by performing an incremental enrichment analysis (Methods, see Supplementary Data 4–**5**)  Supplementary Data 5 Gene ontologies of brain disorder risk genes based on cMAGMA
Genes (10): ADAM18, ATP5PD, BCL2L1, BRAF, DNASE1L3, NLGN2, NOTCH1, PDE2A, SIGLEC15, TBC1D32

Column: NIHMS1554664-supplement-Sup_DataSet_5.xlsx-GO_ASD-Unnamed_335
Caption: top of the list by performing an incremental enrichment analysis (Methods, see Supplementary Data 4–**5**)  Supplementary Data 5 Gene ontologies of brain disorder risk genes based on cMAGMA
Genes (10): ANKRD49, BCL2, BCR, DPYSL5, MAJIN, PARD3, RSPO3, SMAGP, STMN3, ZC3H12A

Column: NIHMS1554664-supplement-Sup_DataSet_5.xlsx-GO_ASD-Unnamed_336
Caption: top of the list by performing an incremental enrichment analysis (Methods, see Supplementary Data 4–**5**)  Supplementary Data 5 Gene ontologies of brain disorder risk genes based on cMAGMA
Genes (10): CEBPB, CNNM4, GNA12, KIF5B, OR13F1, PDILT, PRKCD, RPS3, S100A10, STAT3

Column: NIHMS1554664-supplement-Sup_DataSet_5.xlsx-GO_ASD-Unnamed_337
Caption: top of the list by performing an incremental enrichment analysis (Methods, see Supplementary Data 4–**5**)  Supplementary Data 5 Gene ontologies of brain disorder risk genes based on cMAGMA
Genes (10): DRD2, ELSPBP1, FERD3L, HMGB2, KCNB1, MYO1C, NDUFS5, RSL1D1, SESTD1, SUCLG2

Column: NIHMS1554664-supplement-Sup_DataSet_5.xlsx-GO_ASD-Unnamed_338
Caption: top of the list by performing an incremental enrichment analysis (Methods, see Supplementary Data 4–**5**)  Supplementary Data 5 Gene ontologies of brain disorder risk genes based on cMAGMA
Genes (10): ABCG4, BNC1, CD2AP, EGFR, FGB, INCENP, KCNJ11, LETM1, LSM6, NCF1

Column: NIHMS1554664-supplement-Sup_DataSet_5.xlsx-GO_ASD-Unnamed_339
Caption: top of the list by performing an incremental enrichment analysis (Methods, see Supplementary Data 4–**5**)  Supplementary Data 5 Gene ontologies of brain disorder risk genes based on cMAGMA
Genes (10): ARNT2, ATP5ME, CASP3, DSN1, FRMD5, IFNA2, MTOR, NCAPG2, PPP1R9A, ZNF35

Column: NIHMS1554664-supplement-Sup_DataSet_5.xlsx-GO_ASD-Unnamed_340
Caption: top of the list by performing an incremental enrichment analysis (Methods, see Supplementary Data 4–**5**)  Supplementary Data 5 Gene ontologies of brain disorder risk genes based on cMAGMA
Genes (10): CABLES2, CAPZA2, CRTAP, GDPD5, GINS4, LAMB2, OSTN, TENT2, TMCC1, UQCRFS1

Column: NIHMS1554664-supplement-Sup_DataSet_5.xlsx-GO_ASD-Unnamed_341
Caption: top of the list by performing an incremental enrichment analysis (Methods, see Supplementary Data 4–**5**)  Supplementary Data 5 Gene ontologies of brain disorder risk genes based on cMAGMA
Genes (10): BSG, FZD9, HMGA2, IFT54, MRPL1, PINK1, PRDM14, RELA, RPS14, SPATA24

Column: NIHMS1554664-supplement-Sup_DataSet_5.xlsx-GO_ASD-Unnamed_342
Caption: top of the list by performing an incremental enrichment analysis (Methods, see Supplementary Data 4–**5**)  Supplementary Data 5 Gene ontologies of brain disorder risk genes based on cMAGMA
Genes (10): CRB2, DCTN1, FOXA3, LATS2, LRRK2, PGAM2, PPP1CA, SPNS1, SV2A, TRMT112

Column: NIHMS1554664-supplement-Sup_DataSet_5.xlsx-GO_ASD-Unnamed_343
Caption: top of the list by performing an incremental enrichment analysis (Methods, see Supplementary Data 4–**5**)  Supplementary Data 5 Gene ontologies of brain disorder risk genes based on cMAGMA
Genes (10): ADCY5, APOD, CORO1B, GIP, GTSF1, NOTCH1, NUP62, SMAD1, VEGFC, YWHAZ

Column: NIHMS1554664-supplement-Sup_DataSet_5.xlsx-GO_ASD-Unnamed_344
Caption: top of the list by performing an incremental enrichment analysis (Methods, see Supplementary Data 4–**5**)  Supplementary Data 5 Gene ontologies of brain disorder risk genes based on cMAGMA
Genes (10): ACTC1, COX7B2, FBP1, FSHR, HMGB1, JUP, PPP1R1C, STMND1, VEGFB, ZEB1

Column: NIHMS1554664-supplement-Sup_DataSet_5.xlsx-GO_ASD-Unnamed_345
Caption: top of the list by performing an incremental enrichment analysis (Methods, see Supplementary Data 4–**5**)  Supplementary Data 5 Gene ontologies of brain disorder risk genes based on cMAGMA
Genes (10): ADM, ATP13A2, DIXDC1, GRM7, PYGO1, RBM14, SPTBN2, TAS1R1, TMEM43, VCP

Column: NIHMS1554664-supplement-Sup_DataSet_5.xlsx-GO_ASD-Unnamed_346
Caption: top of the list by performing an incremental enrichment analysis (Methods, see Supplementary Data 4–**5**)  Supplementary Data 5 Gene ontologies of brain disorder risk genes based on cMAGMA
Genes (10): AMFR, ANK3, CCS, KRT9, NDUFA3, PDXP, PGM2L1, PRTN3, ST14, TLR1

Column: NIHMS1554664-supplement-Sup_DataSet_5.xlsx-GO_ASD-Unnamed_347
Caption: top of the list by performing an incremental enrichment analysis (Methods, see Supplementary Data 4–**5**)  Supplementary Data 5 Gene ontologies of brain disorder risk genes based on cMAGMA
Genes (10): AGRP, ARPC4, CDC123, CHEK1, MROH2B, NUDT5, RPL15, TLR6, TMEM126A, YRDC

Column: NIHMS1554664-supplement-Sup_DataSet_5.xlsx-GO_ASD-Unnamed_348
Caption: top of the list by performing an incremental enrichment analysis (Methods, see Supplementary Data 4–**5**)  Supplementary Data 5 Gene ontologies of brain disorder risk genes based on cMAGMA
Genes (10): ARPC1A, BCL2L1, KLC2, NCAPD3, NF1, PRPF18, TBX6, TMEM126B, TMPRSS3, ZHX3

Column: NIHMS1554664-supplement-Sup_DataSet_5.xlsx-GO_ASD-Unnamed_349
Caption: top of the list by performing an incremental enrichment analysis (Methods, see Supplementary Data 4–**5**)  Supplementary Data 5 Gene ontologies of brain disorder risk genes based on cMAGMA
Genes (10): ADA, CADM2, DRD3, ITGB1, METTL3, MRPL36, PDE9A, RALGAPA1, SPATA46, TWF2

Column: NIHMS1554664-supplement-Sup_DataSet_5.xlsx-GO_ASD-Unnamed_350
Caption: top of the list by performing an incremental enrichment analysis (Methods, see Supplementary Data 4–**5**)  Supplementary Data 5 Gene ontologies of brain disorder risk genes based on cMAGMA
Genes (10): ANXA4, CKAP5, CPAP, ETFDH, FMN1, LATS2, NPAS4, RPL27A, S100B, SLC9C1

Column: NIHMS1554664-supplement-Sup_DataSet_5.xlsx-GO_ASD-Unnamed_351
Caption: top of the list by performing an incremental enrichment analysis (Methods, see Supplementary Data 4–**5**)  Supplementary Data 5 Gene ontologies of brain disorder risk genes based on cMAGMA
Genes (10): ARHGAP1, ARPC4-TTLL3, BCL2L1, ENPP1, FZD4, OVOL1, PATL1, SEC24D, SPTBN4, TIAL1

Column: NIHMS1554664-supplement-Sup_DataSet_5.xlsx-GO_ASD-Unnamed_352
Caption: top of the list by performing an incremental enrichment analysis (Methods, see Supplementary Data 4–**5**)  Supplementary Data 5 Gene ontologies of brain disorder risk genes based on cMAGMA
Genes (10): CCDC63, DDIT3, HAUS1, KEL, MSGN1, PLXDC1, PTPN2, SHANK3, SLC25A33, YWHAB

Column: NIHMS1554664-supplement-Sup_DataSet_5.xlsx-GO_ASD-Unnamed_353
Caption: top of the list by performing an incremental enrichment analysis (Methods, see Supplementary Data 4–**5**)  Supplementary Data 5 Gene ontologies of brain disorder risk genes based on cMAGMA
Genes (10): CENPS, CYGB, DIS3L, EDNRA, GATM, MAGEL2, RUVBL1, SLC2A14, SPC25, SVIP

Column: NIHMS1554664-supplement-Sup_DataSet_5.xlsx-GO_ASD-Unnamed_354
Caption: top of the list by performing an incremental enrichment analysis (Methods, see Supplementary Data 4–**5**)  Supplementary Data 5 Gene ontologies of brain disorder risk genes based on cMAGMA
Genes (10): CENPU, CHMP1B, CYCS, ENDOG, IQCF1, PIM3, SFN, SMAD2, TRIM36, ZNF385A

Column: NIHMS1554664-supplement-Sup_DataSet_5.xlsx-GO_ASD-Unnamed_355
Caption: top of the list by performing an incremental enrichment analysis (Methods, see Supplementary Data 4–**5**)  Supplementary Data 5 Gene ontologies of brain disorder risk genes based on cMAGMA
Genes (9): CDK5R1, CLCF1, IHO1, MRPL13, RBM46, SHANK2, SMG8, WWP2, ZFP36L2

Column: NIHMS1554664-supplement-Sup_DataSet_5.xlsx-GO_ASD-Unnamed_356
Caption: top of the list by performing an incremental enrichment analysis (Methods, see Supplementary Data 4–**5**)  Supplementary Data 5 Gene ontologies of brain disorder risk genes based on cMAGMA
Genes (9): CCNO, CD151, CHCHD1, DRAP1, GNG3, GPD1, MBNL1, MST1, PLN

Column: NIHMS1554664-supplement-Sup_DataSet_5.xlsx-GO_ASD-Unnamed_357
Caption: top of the list by performing an incremental enrichment analysis (Methods, see Supplementary Data 4–**5**)  Supplementary Data 5 Gene ontologies of brain disorder risk genes based on cMAGMA
Genes (9): AGFG1, BNIP3, DNASE1L2, GJA1, KCNRG, MRPL52, NECTIN3, PELO, UBXN1

Column: NIHMS1554664-supplement-Sup_DataSet_5.xlsx-GO_ASD-Unnamed_358
Caption: top of the list by performing an incremental enrichment analysis (Methods, see Supplementary Data 4–**5**)  Supplementary Data 5 Gene ontologies of brain disorder risk genes based on cMAGMA
Genes (9): ANAPC1, BOK, COQ2, FAM3D, HHEX, PLEC, POLR2G, PRKAA2, TOPAZ1

Column: NIHMS1554664-supplement-Sup_DataSet_5.xlsx-GO_ASD-Unnamed_359
Caption: top of the list by performing an incremental enrichment analysis (Methods, see Supplementary Data 4–**5**)  Supplementary Data 5 Gene ontologies of brain disorder risk genes based on cMAGMA
Genes (9): CALR, CETN3, KNCN, MED21, MRPL57, NR2C2, RPSA, STK39, TDRD12

Column: NIHMS1554664-supplement-Sup_DataSet_5.xlsx-GO_ASD-Unnamed_360
Caption: top of the list by performing an incremental enrichment analysis (Methods, see Supplementary Data 4–**5**)  Supplementary Data 5 Gene ontologies of brain disorder risk genes based on cMAGMA
Genes (9): BCL2L11, CALM1, CAMK2N1, ENTPD3, HNRNPU, JUN, MICOS10, PTPN11, SLCO4C1

Column: NIHMS1554664-supplement-Sup_DataSet_5.xlsx-GO_ASD-Unnamed_361
Caption: top of the list by performing an incremental enrichment analysis (Methods, see Supplementary Data 4–**5**)  Supplementary Data 5 Gene ontologies of brain disorder risk genes based on cMAGMA
Genes (9): AHCTF1, BRINP3, CATSPERD, DDIT4, MTOR, PDXDC1, PTPRR, UQCRH, ZHX2

Column: NIHMS1554664-supplement-Sup_DataSet_5.xlsx-GO_ASD-Unnamed_362
Caption: top of the list by performing an incremental enrichment analysis (Methods, see Supplementary Data 4–**5**)  Supplementary Data 5 Gene ontologies of brain disorder risk genes based on cMAGMA
Genes (9): ACTG2, ANGPT1, CATSPER1, CNP, FEN1, NRXN1, SCAMP5, TAF7, WNT3A

Column: NIHMS1554664-supplement-Sup_DataSet_5.xlsx-GO_ASD-Unnamed_363
Caption: top of the list by performing an incremental enrichment analysis (Methods, see Supplementary Data 4–**5**)  Supplementary Data 5 Gene ontologies of brain disorder risk genes based on cMAGMA
Genes (9): CCSAP, DPY19L1, EXOC3, FZD5, PRM1, STAT3, TAS1R2, UBE2J1, WNT3A

Column: NIHMS1554664-supplement-Sup_DataSet_5.xlsx-GO_ASD-Unnamed_364
Caption: top of the list by performing an incremental enrichment analysis (Methods, see Supplementary Data 4–**5**)  Supplementary Data 5 Gene ontologies of brain disorder risk genes based on cMAGMA
Genes (9): ATP5MK, BUB3, GABPA, GDNF, MB21D2, NAXE, RCC1, RUVBL1, SREBF2

Column: NIHMS1554664-supplement-Sup_DataSet_5.xlsx-GO_ASD-Unnamed_365
Caption: top of the list by performing an incremental enrichment analysis (Methods, see Supplementary Data 4–**5**)  Supplementary Data 5 Gene ontologies of brain disorder risk genes based on cMAGMA
Genes (9): ALX1, AXIN2, CARD16, CCT3, FLCN, SCRIB, SLC25A30, WNT7A, ZSCAN2

Column: NIHMS1554664-supplement-Sup_DataSet_5.xlsx-GO_ASD-Unnamed_366
Caption: top of the list by performing an incremental enrichment analysis (Methods, see Supplementary Data 4–**5**)  Supplementary Data 5 Gene ontologies of brain disorder risk genes based on cMAGMA
Genes (9): ADORA1, CNTD1, FLCN, LEMD3, MIGA1, MMP16, RACK1, TET2, TIGIT

Column: NIHMS1554664-supplement-Sup_DataSet_5.xlsx-GO_ASD-Unnamed_367
Caption: top of the list by performing an incremental enrichment analysis (Methods, see Supplementary Data 4–**5**)  Supplementary Data 5 Gene ontologies of brain disorder risk genes based on cMAGMA
Genes (9): ALX3, ATXN2, CLDN7, MAPDA, MRPL11, NPM1, SERPINI1, SIX5, SKA1

Column: NIHMS1554664-supplement-Sup_DataSet_5.xlsx-GO_ASD-Unnamed_368
Caption: top of the list by performing an incremental enrichment analysis (Methods, see Supplementary Data 4–**5**)  Supplementary Data 5 Gene ontologies of brain disorder risk genes based on cMAGMA
Genes (9): H2AC25, IST1, LGR4, NDUFA11, NODAL, NR2C2, SEPTIN14, UPF3A, WDFY3

Column: NIHMS1554664-supplement-Sup_DataSet_5.xlsx-GO_ASD-Unnamed_369
Caption: top of the list by performing an incremental enrichment analysis (Methods, see Supplementary Data 4–**5**)  Supplementary Data 5 Gene ontologies of brain disorder risk genes based on cMAGMA
Genes (9): ANXA2, EXT1, GSTM2, MICOS13, NECTIN3, PTPN13, RHOC, RNASE2, SSBP3

Column: NIHMS1554664-supplement-Sup_DataSet_5.xlsx-GO_ASD-Unnamed_370
Caption: top of the list by performing an incremental enrichment analysis (Methods, see Supplementary Data 4–**5**)  Supplementary Data 5 Gene ontologies of brain disorder risk genes based on cMAGMA
Genes (9): CADM1, CAPZA3, FZD7, LIMK2, MMP14, MRPS22, RNASE6, SLC35F6, UCN

Column: NIHMS1554664-supplement-Sup_DataSet_5.xlsx-GO_ASD-Unnamed_371
Caption: top of the list by performing an incremental enrichment analysis (Methods, see Supplementary Data 4–**5**)  Supplementary Data 5 Gene ontologies of brain disorder risk genes based on cMAGMA
Genes (9): CIMAP1A, CTNNA3, FMN2, FZD1, GRIK3, HINT1, KCNB2, PARL, SIAH3

Column: NIHMS1554664-supplement-Sup_DataSet_5.xlsx-GO_ASD-Unnamed_372
Caption: top of the list by performing an incremental enrichment analysis (Methods, see Supplementary Data 4–**5**)  Supplementary Data 5 Gene ontologies of brain disorder risk genes based on cMAGMA
Genes (9): ADPRM, CCNB2, DDI2, GRIK2, MAFA, PKP3, SPATA31E1, UCP3, USP16

Column: NIHMS1554664-supplement-Sup_DataSet_5.xlsx-GO_ASD-Unnamed_373
Caption: top of the list by performing an incremental enrichment analysis (Methods, see Supplementary Data 4–**5**)  Supplementary Data 5 Gene ontologies of brain disorder risk genes based on cMAGMA
Genes (9): CDK20, FABP7, MYO1E, NKX2-5, SEPTIN9, TSSK6, UBB, UCP2, USP17L2

Column: NIHMS1554664-supplement-Sup_DataSet_5.xlsx-GO_ASD-Unnamed_374
Caption: top of the list by performing an incremental enrichment analysis (Methods, see Supplementary Data 4–**5**)  Supplementary Data 5 Gene ontologies of brain disorder risk genes based on cMAGMA
Genes (9): APOC2, H1-10, H3C13, LMTK2, MCMDC2, MRPL48, NSMCE2, PYM1, SLC34A2

Column: NIHMS1554664-supplement-Sup_DataSet_5.xlsx-GO_ASD-Unnamed_375
Caption: top of the list by performing an incremental enrichment analysis (Methods, see Supplementary Data 4–**5**)  Supplementary Data 5 Gene ontologies of brain disorder risk genes based on cMAGMA
Genes (9): ADRA2C, BUB1B, C14orf39, CDK5, NUDT9, RAB11B, TLR9, TMEM70, WDR19

Column: NIHMS1554664-supplement-Sup_DataSet_5.xlsx-GO_ASD-Unnamed_376
Caption: top of the list by performing an incremental enrichment analysis (Methods, see Supplementary Data 4–**5**)  Supplementary Data 5 Gene ontologies of brain disorder risk genes based on cMAGMA
Genes (9): AURKAIP1, EPPIN-WFDC6, GGN, H2AC20, KIT, P4HB, PFKFB3, PHAX, SKI

Column: NIHMS1554664-supplement-Sup_DataSet_5.xlsx-GO_ASD-Unnamed_377
Caption: top of the list by performing an incremental enrichment analysis (Methods, see Supplementary Data 4–**5**)  Supplementary Data 5 Gene ontologies of brain disorder risk genes based on cMAGMA
Genes (9): CALR, CCNB2, COX8A, DCANP1, GRHL3, H2AC21, MRTFB, RPS9, WASHC5

Column: NIHMS1554664-supplement-Sup_DataSet_5.xlsx-GO_ASD-Unnamed_378
Caption: top of the list by performing an incremental enrichment analysis (Methods, see Supplementary Data 4–**5**)  Supplementary Data 5 Gene ontologies of brain disorder risk genes based on cMAGMA
Genes (9): BABAM2, GJB2, H2BC21, KYAT1, LMNB2, NPM2, PYDC2, RNF151, SHTN1

Column: NIHMS1554664-supplement-Sup_DataSet_5.xlsx-GO_ASD-Unnamed_379
Caption: top of the list by performing an incremental enrichment analysis (Methods, see Supplementary Data 4–**5**)  Supplementary Data 5 Gene ontologies of brain disorder risk genes based on cMAGMA
Genes (9): BOK, CDC25C, HSF1, INS, INSR, NGB, PLD6, SELL, WNT9B

Column: NIHMS1554664-supplement-Sup_DataSet_5.xlsx-GO_ASD-Unnamed_380
Caption: top of the list by performing an incremental enrichment analysis (Methods, see Supplementary Data 4–**5**)  Supplementary Data 5 Gene ontologies of brain disorder risk genes based on cMAGMA
Genes (8): ARHGAP35, MITD1, P4HB, PDE7B, RET, RPL14, TDRD6, TYMS

Column: NIHMS1554664-supplement-Sup_DataSet_5.xlsx-GO_ASD-Unnamed_381
Caption: top of the list by performing an incremental enrichment analysis (Methods, see Supplementary Data 4–**5**)  Supplementary Data 5 Gene ontologies of brain disorder risk genes based on cMAGMA
Genes (9): ADAR, CARD18, EXOSC10, HMGB1, NSMF, PBX1, TDRP, TIMM22, WNT9B

Column: NIHMS1554664-supplement-Sup_DataSet_5.xlsx-GO_ASD-Unnamed_382
Caption: top of the list by performing an incremental enrichment analysis (Methods, see Supplementary Data 4–**5**)  Supplementary Data 5 Gene ontologies of brain disorder risk genes based on cMAGMA
Genes (9): DVL3, EPB41, KCNC2, MEIOC, PTPRT, RPS21, SLC25A22, SLC51B, TIFAB

Column: NIHMS1554664-supplement-Sup_DataSet_5.xlsx-GO_ASD-Unnamed_383
Caption: top of the list by performing an incremental enrichment analysis (Methods, see Supplementary Data 4–**5**)  Supplementary Data 5 Gene ontologies of brain disorder risk genes based on cMAGMA
Genes (9): ACAD9, CKB, ITGB3, MIS18A, PLCD3, PTPN1, RPS7, RXRA, SSTR2

Column: NIHMS1554664-supplement-Sup_DataSet_5.xlsx-GO_ASD-Unnamed_384
Caption: top of the list by performing an incremental enrichment analysis (Methods, see Supplementary Data 4–**5**)  Supplementary Data 5 Gene ontologies of brain disorder risk genes based on cMAGMA
Genes (8): CCT2, DPY19L2, KRT10, PEF1, RNASEH1, SON, SPEM1, SRC

Column: NIHMS1554664-supplement-Sup_DataSet_5.xlsx-GO_ASD-Unnamed_385
Caption: top of the list by performing an incremental enrichment analysis (Methods, see Supplementary Data 4–**5**)  Supplementary Data 5 Gene ontologies of brain disorder risk genes based on cMAGMA
Genes (8): CALM3, KATNA1, NDUFAF3, PAIP1, PRKAG1, SND1, TMEM100, VANGL2

Column: NIHMS1554664-supplement-Sup_DataSet_5.xlsx-GO_ASD-Unnamed_386
Caption: top of the list by performing an incremental enrichment analysis (Methods, see Supplementary Data 4–**5**)  Supplementary Data 5 Gene ontologies of brain disorder risk genes based on cMAGMA
Genes (8): ADIG, BPGM, CXCR5, FLVCR1, ILK, NDUFV2, PDZD7, SPTAN1
